Gene lists read by software from the paper's tables and supplementary files (Rummagene). Names were converted to human gene symbols, whatever the organism studied; row order is not kept.

Genes (12): ARHGAP27, ATP5PF, BOLA1, CCL20, COXFA4L3, FCGBP, HSPA9, KMT2B, MRPS6, MT1E, SLC40A1, SPRY1
Column: elife-92678-supp5.xlsx-MG_1_periphery_vs_center-Differentially_expressed_Genes_in_MG_1_subcluster_Periphery_vs_Center; elife-92678-supp5.xlsx-MG_1_periphery_vs_center-Unnamed_1; elife-92678-supp5.xlsx-MG_1_periphery_vs_center-Unnamed_2
Caption: complete list of cluster specific genes for MG_1 and MG_2 subcluster is provided in **Supplementary file 5**  Differentially expressed genes and differential abundance testing of MG subclusters

Genes (42): ACY3, CCL20, CD163, CD93, CTSD, DHRS9, EGR3, ENC1, F13A1, FCGBP, FZD1, H2BC21, H2BC4, H2BC8, HAMP, HAUS2, HERC5, HSPBAP1, IFI6, IFITM2, IL1RN, ISG15, MT1G, NUPR1, PDE3B, PLTP, PLXNC1, PTTG1, PYGL, RASGEF1C, SDSL, SEPTIN11, SH3BP5, SIGLEC1, SPRY1, SPTBN2, ST14, STAT1, STMN1, SYNDIG1, THBD, TRA2B
Column: elife-92678-supp5.xlsx-MG_2_periphery_vs_center-Differentially_expressed_Genes_in_MG_2_subcluster_Periphery_vs_Center
Caption: complete list of cluster specific genes for MG_1 and MG_2 subcluster is provided in **Supplementary file 5**  Differentially expressed genes and differential abundance testing of MG subclusters

Genes (40): ACY3, CCL20, CD163, CD93, CTSD, DHRS9, EGR3, ENC1, F13A1, FCGBP, FZD1, H2BC21, HAMP, HAUS2, HERC5, HSPBAP1, IFI6, IFITM2, IL1RN, ISG15, MT1G, NUPR1, PDE3B, PLTP, PLXNC1, PTTG1, PYGL, RASGEF1C, SDSL, SEPTIN11, SH3BP5, SIGLEC1, SPRY1, SPTBN2, ST14, STAT1, STMN1, SYNDIG1, THBD, TRA2B
Column: elife-92678-supp5.xlsx-MG_2_periphery_vs_center-Unnamed_1; elife-92678-supp5.xlsx-MG_2_periphery_vs_center-Unnamed_2
Caption: complete list of cluster specific genes for MG_1 and MG_2 subcluster is provided in **Supplementary file 5**  Differentially expressed genes and differential abundance testing of MG subclusters

Genes (82): ADAR, ARL5B, ARMH1, ATP13A1, B3GNT2, BCAS2, BCL2A1, BTG3, CD55, CD83, CKS2, CLIC4, CREM, CSRNP1, DDIT3, DNAJA1, DUSP2, DUSP5, DYNLT3, EIF4A3, ETHE1, FAM177A1, GADD45A, GLA, GUCD1, H2AX, HDAC7, HERPUD1, HIF1A, HSPA1B, HSPB1, HSPD1, HSPE1, HSPH1, ID3, IFI30, IFITM1, IGLL5, JCHAIN, KDM6B, KLF10, LRIF1, MAP3K8, METRNL, MZB1, NAMPT, NEK8, NFKB1, NFKBID, NR4A1, NR4A2, NT5E, NXT1, PEA15, PLIN2, PRMT9, RARA, RASGEF1B, REL, RGS2, S1PR4, SAMSN1, SELENOK, SELPLG, SERTAD1, SKIL, SLC2A3, SPON1, TAMALIN, TCL1A, TGIF1, TIPARP, TNFAIP3, TOB1, TRIB2, TSC22D2, TUBA1C, TXNDC5, UBE2S, YPEL1, ZFAND2A, ZNF331
Column: elife-92678-supp6.xlsx-B-cells-Significantly_differentially_expressed_Genes_in_B-cell_cluster_Periphery_vs_PBMC
Caption: DCs from tumor periphery to PBMC-derived ones (Figure 3—figure supplement 1C and D and **Supplementary file 6**)  Differentially expressed genes per cell cluster in Periphery versus PBMC

Genes (81): ADAR, ARL5B, ARMH1, ATP13A1, B3GNT2, BCAS2, BCL2A1, BTG3, CD55, CD83, CKS2, CLIC4, CREM, CSRNP1, DDIT3, DNAJA1, DUSP2, DUSP5, DYNLT3, EIF4A3, ETHE1, FAM177A1, GADD45A, GLA, GUCD1, H2AX, HDAC7, HERPUD1, HIF1A, HSPA1B, HSPB1, HSPD1, HSPE1, HSPH1, ID3, IFI30, IFITM1, IGLL5, JCHAIN, KDM6B, KLF10, LRIF1, MAP3K8, METRNL, MZB1, NAMPT, NFKB1, NFKBID, NR4A1, NR4A2, NT5E, NXT1, PEA15, PLIN2, PRMT9, RARA, RASGEF1B, REL, RGS2, S1PR4, SAMSN1, SELENOK, SELPLG, SERTAD1, SKIL, SLC2A3, SPON1, TAMALIN, TCL1A, TGIF1, TIPARP, TNFAIP3, TOB1, TRIB2, TSC22D2, TUBA1C, TXNDC5, UBE2S, YPEL1, ZFAND2A, ZNF331
Column: elife-92678-supp6.xlsx-B-cells-Unnamed_1; elife-92678-supp6.xlsx-B-cells-Unnamed_2
Caption: DCs from tumor periphery to PBMC-derived ones (Figure 3—figure supplement 1C and D and **Supplementary file 6**)  Differentially expressed genes per cell cluster in Periphery versus PBMC

Genes (1333): ABHD14B, ABHD3, ABI1, ABI2, ABLIM1, ABRAXAS1, ABT1, ABTB1, ACAP1, ACSL3, ACTN1, ACTN4, ADA2, ADAR, ADD3, ADGRE5, ADPRM, ADSS2, ADTRP, AEBP2, AGO2, AGTPBP1, AHI1, AHR, AIMP1, AK3, AK5, AKIRIN1, AKIRIN2, AKT2, ALG13, ALOX5AP, ALYREF, AMD1, AMDHD2, AMMECR1, ANAPC13, ANAPC7, ANKHD1, ANKRD26, ANKRD39, ANKRD49, ANKZF1, ANTXR2, ANXA1, AP1M1, AP3B1, AP5M1, APEH, APMAP, APOBEC3G, ARAP2, ARF4, ARF6, ARFGAP3, ARHGAP1, ARHGAP45, ARHGAP9, ARHGEF18, ARID5A, ARIH1, ARIH2, ARL14EP, ARL2, ARL4A, ARL4C, ARL6IP1, ARL6IP6, ARMH1, ARPC3, ARPP19, ARRDC2, ASAP1, ASB8, ASCC3, ASXL1, ATF6B, ATG101, ATG2A, ATM, ATOSA, ATP1B3, ATP2B1, ATP5F1A, ATP5IF1, ATP5ME, ATP5MK, ATP5PB, ATP5PO, ATP6V0C, ATR, ATXN1, AZIN1, B3GNT2, B4GALT1, BACC1, BAG3, BAX, BAZ1A, BCAS2, BCAS4, BCL2A1, BCL2L11, BICDL1, BIN1, BIN2, BIN3, BIRC2, BLOC1S4, BLTP1, BMAL1, BOD1, BOLA2, BOLA2B, BORCS5, BRD1, BRD2, BRD9, BSDC1, BTAF1, BTG2, BTG3, BTN3A2, BUB3, BZW1, C11orf68, C12orf75, C19orf25, C1QBP, C1orf162, C1orf50, C1orf52, C21orf91, C2orf68, C5orf24, C8orf76, CACYBP, CALHM6, CALM2, CALR, CALU, CAMTA1, CAPG, CAPN2, CAPZA1, CAST, CBFB, CBLB, CBLL1, CBX4, CCDC107, CCDC186, CCDC47, CCDC6, CCDC66, CCL28, CCL5, CCND2, CCNH, CCNK, CCR6, CCR7, CCSER2, CD2, CD27, CD28, CD40LG, CD44, CD55, CD63, CD69, CD81, CD84, CD96, CD99, CDC25B, CDC34, CDC37, CDC42EP3, CDC42SE2, CDC73, CDK17, CDK2AP2, CDK5RAP1, CDK6, CDKN1B, CDKN2AIP, CDV3, CDYL, CEBPB, CEBPZ, CEBPZOS, CELF2, CEMIP2, CEP68, CEPT1, CERK, CHCHD3, CHD1, CHD4, CHD7, CHIC2, CHMP1B, CHMP2B, CHMP3, CHMP7, CHORDC1, CHRAC1, CHST11, CHTF8, CHURC1-FNTB, CIAO2B, CIAPIN1, CIB1, CISD2, CKAP2, CKLF, CKS2, CLDND1, CLEC2B, CLIC1, CLINT1, CLK1, CMC2, CMIP, CNBD2, CNOT1, CNOT6L, CNOT7, COA1, COASY, COG2, COG8, COIL, COMMD1, COMMD5, COMTD1, COPA, COPB1, COPS7B, COPS9, COQ10A, COQ6, CORO1B, COX11, COX17, COX20, COX6A1, COX7B, COX8A, CPSF7, CRBN, CREM, CRIP1, CRIP2, CRYBG1, CSGALNACT1, CSKMT, CSNK1D, CSRNP1, CST7, CSTF2T, CSTF3, CTDSP2, CTLA4, CTSC, CTU1, CUTC, CWC15, CWC27, CYCS, CYRIB, CYTH4, CYTIP, DAP, DAXX, DBF4, DBNL, DBP, DBT, DCAF10, DCLRE1C, DCTN6, DDIT3, DDIT4, DDX17, DDX21, DDX24, DDX27, DDX39B, DDX3X, DEK, DEMA1, DERL1, DERPC, DEXI, DGKA, DGKZ, DHRS7, DHX36, DICER1, DIDO1, DMAC1, DNAAF2, DNAJA1, DNAJA3, DNAJB11, DNAJB6, DNAJB9, DNAJC1, DNAJC15, DNAJC21, DNAJC3, DNM1L, DNM2, DNTTIP2, DOCK10, DOCK2, DOK2, DPEP2, DPF2, DPH5, DPP4, DRAP1, DSEL, DTX3L, DUSP16, DUSP2, DYNC1LI1, DYNLL1, DYNLL2, DYNLT3, DYRK2, EAPP, EBP, ECE1, ECSIT, EEF1G, EEF2, EEIG1, EFHD2, EHD4, EHMT2, EI24, EIF1AX, EIF2D, EIF2S3, EIF3B, EIF3D, EIF3E, EIF3G, EIF3J, EIF3L, EIF4A1, EIF4A3, EIF4EBP3, EIF4G2, EIF5, ELF1, ELOC, ELOVL1, ELOVL5, EMB, EMD, EML4, ENY2, EPB41, EPHB6, EPHX2, EPSTI1, ERAP2, ERCC4, ERN1, ERO1B, ERVK3-1, ESYT1, ETF1, ETV3, EVI2A, EVL, EZR, F8A3, FABP5, FAF1, FAM107B, FAM177A1, FAM217B, FAM219B, FAM241A, FAM53C, FAM76B, FBLN5, FBXL15, FBXL16, FBXL20, FBXO3, FBXO32, FBXO34, FBXW7, FCGRT, FCMR, FEM1B, FGD3, FHIT, FKBP4, FMC1, FNIP1, FNTA, FOSB, FOXN3, FOXO1, FRAT1, FRAT2, FRMD4B, FSAF1, FSCN3, FUBP3, FYB1, FYN, FYTTD1, G3BP2, GABARAPL1, GADD45A, GALNT2, GATA3, GCH1, GCHFR, GGA1, GGCX, GGNBP2, GIGYF1, GIMAP1, GIMAP1-GIMAP5, GIMAP2, GIMAP4, GIMAP5, GIMAP6, GIMAP7, GKAP1, GLCCI1, GLG1, GLIPR1, GLIPR2, GLS, GLT8D1, GLUD1, GLUL, GMEB1, GMPR2, GNA13, GNAI3, GNG2, GNG5, GNPAT, GNPTAB, GOLGB1, GOLT1B, GPALPP1, GPANK1, GPBP1, GPCPD1, GPR132, GPR155, GPR171, GPR183, GPR65, GPRIN3, GPX7, GRAP, GRK6, GRPEL1, GSDMD, GSK3B, GSPT1, GTF2B, GTF2H2, GYG1, GZMA, GZMK, H1-10, H1-2, H1-4, H2AC20, H2AC25, H2AJ, H2AX, H2AZ1, H2AZ2, HAUS3, HCST, HDAC7, HDDC3, HDGF, HDHD2, HDHD5, HECA, HELB, HELQ, HEMK1, HERC2, HERPUD1, HERPUD2, HEXIM1, HIF1A, HIPK1, HMCES, HMGB2, HNRNPA1L3, HNRNPA2B1, HNRNPAB, HNRNPDL, HNRNPH1, HNRNPU, HNRNPUL1, HOPX, HSP90B1, HSPA1B, HSPA4, HSPA5, HSPA8, HSPA9, HSPB1, HSPD1, HSPE1, HSPH1, ICAM3, ICOS, IDI1, IDS, IFI16, IFI27L2, IFITM2, IFNGR1, IFRD1, IFRD2, IFT25, IFT38, IGBP1, IKZF3, IL17RA, IL2RG, IL32, IL4R, IL6R, IL6ST, ING2, ING4, INO80E, INPP4B, INTS1, INTS6, IPO9, IQGAP1, IQGAP2, IREB2, IRF1, IRF2BP2, IRF2BPL, IRF7, IRF9, IRS2, ISCA1, ISCA2, ISG15, ISG20L2, ITGA4, ITGB1, ITGB7, ITM2A, ITM2C, ITPKB, IVNS1ABP, JAGN1, JAK3, JARID2, JMJD1C, JMJD6, JMY, JOSD1, JPT1, KANSL2, KAT8, KBTBD4, KDM6A, KDM6B, KIAA2013, KIN, KLF3, KLF6, KLF7, KLHDC3, KLHL36, KMT2E, KMT5A, KNOP1, KRI1, KTN1, L3MBTL2, LCP1, LDHA, LDLRAD4, LDLRAP1, LEF1, LENG8, LEPROTL1, LGALS3, LINS1, LITAF, LMNA, LMO4, LOC102724428, LOC128125822, LOC728743, LPAR2, LPGAT1, LPP, LRRC47, LRRC59, LRRFIP2, LRRN3, LSR, LUC7L, LUC7L2, LUC7L3, LUZP1, LYAR, LYRM1, LYRM2, LYRM7, LYRM9, LYSMD3, LYST, M6PR, MAF, MAGEF1, MAL, MALSU1, MALT1, MAML2, MAP1LC3B, MAP2K1, MAP2K3, MAP3K13, MAP3K2, MAP4, MAP4K2, MAP4K5, MAP7D3, MAPK1IP1L, MAPK3, MAPKAPK2, MAPRE1, MAT2A, MATK, MAVS, MCL1, MCM3, MDFIC, MECP2, MED16, MED23, MED29, METTL14, MFNG, MFSD8, MGAT2, MIA2, MID1IP1, MIDN, MIF, MIF4GD, MKKS, MKNK2, MLH3, MLXIP, MMAB, MNAT1, MORC2, MORF4L1, MORF4L2, MPI, MRI1, MRNIP, MRPL1, MRPL15, MRPL24, MRPL28, MRPL34, MRPS10, MRPS18A, MRPS18B, MRPS23, MRTO4, MT1X, MTFP1, MTMR4, MTX3, MVB12A, MVP, MX1, MXD4, MXI1, MYADM, MYBL1, MYC, MYG1, MZF1, NAA50, NABP1, NAE1, NAF1, NAIP, NAMPT, NANS, NAPRT, NASP, NCBP2, NCBP2AS2, NCK2, NCKAP1L, NCOA2, NDRG1, NDUFA1, NDUFA3, NDUFA6, NDUFB1, NDUFC1, NDUFS2, NDUFV2, NECAP2, NEK7, NELL2, NEU1, NFAT5, NFATC1, NFATC3, NFE2L2, NFKB1, NFKB2, NHLRC3, NICOL1, NINJ1, NLRC5, NME6, NNT, NOL11, NOL12, NOL8, NOL9, NOM1, NOP53, NOP58, NOSIP, NOTCH2NLA, NOTCH2NLC, NPLOC4, NR1D2, NR3C1, NR4A2, NRBF2, NRDC, NSMCE3, NSUN5, NUBP2, NUCLEOLIN, NUDT16L1, NUDT3, NUDT4, NUDT4B, NUFIP2, NUMA1, NUP107, NUP210, NUP58, NXT1, OAT, OAZ1, OBI1, ODC1, OSTF1, OSTM1, OTULIN, OTULINL, OXA1L, OXLD1, P2RY10, PABPC1, PAF1, PAFAH1B1, PAIP1, PAK2, PARP10, PARP8, PARVG, PAXBP1, PBX4, PCED1B, PCMTD2, PCNA, PCSK1N, PCSK7, PDCD4, PDCL3, PDE4B, PDE4D, PDF, PDIA3, PDK1, PDXK, PDZD11, PELI1, PER1, PET100, PET117, PGK1, PGM2L1, PGRMC1, PHACTR4, PHB2, PHF19, PHTF2, PHYH, PIAS1, PIGBOS1, PIGC, PIK3IP1, PIK3R1, PIM3, PIP4K2A, PLCL2, PLEKHA1, PLEKHA2, PLEKHB1, PLEKHJ1, PLEKHO1, PLIN2, PLK3, PLPBP, PLSCR3, PMAIP1, PMM2, PNISR, PNKD, PNN, PNP, PNPLA8, PNRC1, POLE3, POLK, POLL, POLM, POLR1F, POLR2A, POLR2K, POLR2L, POU2F2, PPDPF, PPIA, PPM1A, PPM1M, PPP1CA, PPP1CB, PPP1R10, PPP1R15B, PPP1R35, PPP2CA, PPP2R5A, PPP3CA, PPP3R1, PPP4R2, PPP4R3A, PRDX1, PRKX, PRMT9, PRNP, PRPS1, PRR7, PRXL2C, PSENEN, PSMG4, PTCD3, PTGER4, PTGES3, PTGR3, PTP4A1, PTPN22, PTPN6, PTPN7, PTPRE, PUS1, PUS3, PWWP3A, PYM1, R3HDM2, RAB11FIP1, RAB21, RAB27A, RAB33B, RAB37, RAB5A, RAB5B, RAB5IF, RAB8B, RAB9A, RABGAP1L, RABGGTB, RAD9A, RALA, RALGAPA1, RANBP2, RANGAP1, RAP2B, RASGRP2, RASSF5, RBBP7, RBM12B, RBM15B, RBM22, RBM38, RBM39, RBM43, RBM6, RBM8A, RBMX, RBMX2, RBPJ, RC3H1, RCBTB2, RCHY1, RCSD1, RDX, REEP3, REEP5, REL, REPIN1, RFFL, RGCC, RGPD5, RGS2, RHEB, RHOA, RHOC, RHOG, RHOH, RIC3, RILPL2, RIOK1, RIPK2, RIT1, RLF, RMND5A, RNASEK, RNF11, RNF125, RNF138, RNF139, RNF145, RNF149, RNF166, RNF168, RNF19A, RNF214, RNF216, ROMO1, RORA, RPA3, RPL17, RPL17-C18orf32, RPL21, RPL22L1, RPL7, RPL9, RPP21, RPRD2, RPS26, RPS6KA5, RPUSD3, RRBP1, RRM1, RSAD1, RSF1, RSRC2, RSRP1, RUNX3, RWDD3, RYBP, S1PR4, SAMD3, SAMHD1, SAMSN1, SAP30, SAR1A, SARAF, SBDS, SC5D, SCML4, SCO1, SCO2, SCRN2, SDAD1, SDCBP, SEC14L1, SEC61B, SELENOK, SELENOS, SELL, SELPLG, SENP7, SEPTIN9, SERF2, SERINC1, SERPINB9, SERTAD1, SESN1, SFI1, SFMBT1, SFPQ, SGK1, SGSM3, SH2D1A, SH2D2A, SH3BP5, SH3GLB1, SH3YL1, SHOC2, SIAH2, SIK1, SIK3, SKI, SLAMF6, SLBP, SLC20A1, SLC25A1, SLC25A24, SLC25A42, SLC25A45, SLC25A5, SLC2A11, SLC2A3, SLC35E3, SLC35H1, SLC38A2, SLC3A2, SLC40A1, SLC4A7, SLC7A6OS, SLC8B1, SLCO3A1, SLFN5, SMAD7, SMARCA5, SMC4, SMCHD1, SMNDC1, SMURF2, SMYD4, SNAP47, SNAPC5, SNRK, SNRNP48, SNRPG, SNTB2, SNU13, SNX17, SOCS1, SOCS2, SOCS3, SOD1, SORL1, SOS2, SPAG9, SPOCK2, SPON2, SPOUT1, SPPL2A, SPTY2D1, SQSTM1, SRA1, SRFBP1, SRP54, SRPRA, SRRT, SRSF1, SRSF2, SRSF3, SRSF5, SRSF7, SS18, SSBP1, SSRP1, ST3GAL5, ST6GAL1, ST8SIA4, STAG2, STAM, STARD7, STAT3, STAT4, STAT6, STAU1, STIP1, STK10, STK17A, STK17B, STK26, STMN1, STMN3, STOM, STRADB, STRAP, STRN, STRN3, SUB1, SUCLG2, SUCO, SUDS3, SUPT20H, SURF4, SVIL, SYAP1, SYNJ2, SYTL1, SYTL3, TAF1D, TAF9, TAGLN2, TAMALIN, TANK, TAPT1, TASOR, TBC1D1, TBC1D10C, TCEA3, TCF7, TCTA, TDP2, TECPR1, TEFM, TENT4B, TENT5C, TERF2IP, TESPA1, TFDP1, TGFB1, TGIF1, TGOLN2, THAP1, THAP11, THAP7, THEM4, THEM6, THRAP3, TIFA, TIMM9, TIPARP, TLCD4-RWDD3, TLE3, TLE4, TLE5, TMBIM1, TMBIM6, TMC8, TMCO1, TMED5, TMEM101, TMEM107, TMEM168, TMEM170A, TMEM179B, TMEM203, TMEM204, TMEM209, TMEM245, TMEM258, TMEM42, TMEM50A, TMEM63A, TMEM70, TNFAIP3, TNFRSF18, TNFRSF1B, TNFRSF4, TNRC6C, TOB1, TOB2, TOMM5, TOP1, TOPORS, TP53BP2, TPD52, TPM3, TPM4, TRA2A, TRA2B, TRAF3, TRAF3IP3, TRAPPC10, TRAPPC12, TRAPPC2, TRAPPC2B, TRDMT1, TRIM14, TRIM22, TRIM28, TRIM39-RPP21, TRIM56, TRIM73, TRMT112, TRMT13, TRPV2, TSC22D2, TSC22D4, TSEN54, TSN, TSPAN14, TSPAN32, TSPYL2, TSPYL4, TTC14, TTC32, TTC39C, TTC9, TTN, TUBA1C, TUBA4A, TUBB4B, TULP4, TUT7, TXNDC17, TYMP, TYW5, UBALD2, UBAP2, UBE2A, UBE2B, UBE2D1, UBE2G1, UBE2J1, UBE2S, UBL4A, UBQLN2, UBXN2A, UCP2, UGP2, UPP1, UQCC3, UQCC4, UQCC5, UQCRC2, UQCRQ, URGCP-MRPS24, URM1, USP12, USP36, VDAC1, VMA22, VMP1, VPS25, VPS33A, VPS37B, VPS51, WASF2, WBP4, WDR45B, WDR46, WDR6, WDR73, WIPF1, WSB1, WTAP, XPA, XPO6, XTBD1, YAF2, YDJC, YIPF4, YLPM1, YME1L1, YPEL2, YPEL5, YWHAE, YWHAQ, YWHAZ, ZBTB1, ZBTB10, ZBTB37, ZC3HAV1, ZCCHC10, ZCCHC2, ZCCHC3, ZDHHC12, ZFAND2A, ZFAND3, ZFAND5, ZFP14, ZFP36, ZFP36L1, ZFP36L2, ZKSCAN1, ZMAT1, ZNF101, ZNF107, ZNF12, ZNF136, ZNF207, ZNF22, ZNF224, ZNF24, ZNF264, ZNF267, ZNF292, ZNF302, ZNF32, ZNF331, ZNF350, ZNF397, ZNF43, ZNF430, ZNF507, ZNF593, ZNF737, ZNF75A, ZNF766, ZNF791, ZNF831, ZNF880, ZNG1C, ZNG1E, ZNRF2, ZPR1, ZRANB1, ZRANB2, ZSCAN18
Column: elife-92678-supp6.xlsx-CD4_T-cells-Significantly_differentially_expressed_Genes_in_CD4_T-cell_cluster_Periphery_vs_PBMC
Caption: DCs from tumor periphery to PBMC-derived ones (Figure 3—figure supplement 1C and D and **Supplementary file 6**)  Differentially expressed genes per cell cluster in Periphery versus PBMC

Genes (1327): ABHD14B, ABHD3, ABI1, ABI2, ABLIM1, ABRAXAS1, ABT1, ABTB1, ACAP1, ACSL3, ACTN1, ACTN4, ADA2, ADAR, ADD3, ADGRE5, ADPRM, ADSS2, ADTRP, AEBP2, AGO2, AGTPBP1, AHI1, AHR, AIMP1, AK3, AK5, AKIRIN1, AKIRIN2, AKT2, ALG13, ALOX5AP, ALYREF, AMD1, AMDHD2, AMMECR1, ANAPC13, ANAPC7, ANKHD1, ANKRD26, ANKRD39, ANKRD49, ANKZF1, ANTXR2, ANXA1, AP1M1, AP3B1, AP5M1, APEH, APMAP, APOBEC3G, ARAP2, ARF4, ARF6, ARFGAP3, ARHGAP1, ARHGAP9, ARHGEF18, ARID5A, ARIH1, ARIH2, ARL14EP, ARL2, ARL4A, ARL4C, ARL6IP1, ARL6IP6, ARMH1, ARPC3, ARPP19, ARRDC2, ASAP1, ASB8, ASCC3, ASXL1, ATF6B, ATG101, ATG2A, ATM, ATOSA, ATP1B3, ATP2B1, ATP5F1A, ATP5IF1, ATP5ME, ATP5MK, ATP5PB, ATP5PO, ATP6V0C, ATR, ATXN1, AZIN1, B3GNT2, B4GALT1, BACC1, BAG3, BAX, BAZ1A, BCAS2, BCAS4, BCL2A1, BCL2L11, BICDL1, BIN1, BIN2, BIN3, BIRC2, BLOC1S4, BLTP1, BMAL1, BOD1, BOLA2, BOLA2B, BORCS5, BRD1, BRD2, BRD9, BSDC1, BTAF1, BTG2, BTG3, BTN3A2, BUB3, BZW1, C11orf68, C12orf75, C19orf25, C1QBP, C1orf162, C1orf50, C1orf52, C21orf91, C2orf68, C5orf24, C8orf76, CACYBP, CALHM6, CALM2, CALR, CALU, CAMTA1, CAPG, CAPN2, CAPZA1, CAST, CBFB, CBLB, CBLL1, CBX4, CCDC107, CCDC186, CCDC47, CCDC6, CCDC66, CCL28, CCL5, CCND2, CCNH, CCNK, CCR6, CCR7, CCSER2, CD2, CD27, CD28, CD40LG, CD44, CD55, CD63, CD69, CD81, CD84, CD96, CD99, CDC25B, CDC34, CDC37, CDC42EP3, CDC42SE2, CDC73, CDK17, CDK2AP2, CDK5RAP1, CDK6, CDKN1B, CDKN2AIP, CDV3, CDYL, CEBPB, CEBPZ, CEBPZOS, CELF2, CEMIP2, CEP68, CEPT1, CERK, CHCHD3, CHD1, CHD4, CHD7, CHIC2, CHMP1B, CHMP2B, CHMP3, CHMP7, CHORDC1, CHRAC1, CHST11, CHTF8, CHURC1-FNTB, CIAO2B, CIAPIN1, CIB1, CISD2, CKAP2, CKLF, CKS2, CLDND1, CLEC2B, CLIC1, CLINT1, CLK1, CMC2, CMIP, CNBD2, CNOT1, CNOT6L, CNOT7, COA1, COASY, COG2, COG8, COIL, COMMD1, COMMD5, COMTD1, COPA, COPB1, COPS7B, COPS9, COQ10A, COQ6, CORO1B, COX11, COX17, COX20, COX6A1, COX7B, COX8A, CPSF7, CRBN, CREM, CRIP1, CRIP2, CRYBG1, CSGALNACT1, CSKMT, CSNK1D, CSRNP1, CST7, CSTF2T, CSTF3, CTDSP2, CTLA4, CTSC, CTU1, CUTC, CWC15, CWC27, CYCS, CYRIB, CYTH4, CYTIP, DAP, DAXX, DBF4, DBNL, DBP, DBT, DCAF10, DCLRE1C, DCTN6, DDIT3, DDIT4, DDX17, DDX21, DDX24, DDX27, DDX39B, DDX3X, DEK, DEMA1, DERL1, DERPC, DEXI, DGKA, DGKZ, DHRS7, DHX36, DICER1, DIDO1, DMAC1, DNAAF2, DNAJA1, DNAJA3, DNAJB11, DNAJB6, DNAJB9, DNAJC1, DNAJC15, DNAJC21, DNAJC3, DNM1L, DNM2, DNTTIP2, DOCK10, DOCK2, DOK2, DPEP2, DPF2, DPH5, DPP4, DRAP1, DSEL, DTX3L, DUSP16, DUSP2, DYNC1LI1, DYNLL1, DYNLL2, DYNLT3, DYRK2, EAPP, EBP, ECE1, ECSIT, EEF1G, EEF2, EEIG1, EFHD2, EHD4, EHMT2, EI24, EIF1AX, EIF2D, EIF2S3, EIF3B, EIF3D, EIF3E, EIF3G, EIF3J, EIF3L, EIF4A1, EIF4A3, EIF4EBP3, EIF4G2, EIF5, ELF1, ELOC, ELOVL1, ELOVL5, EMB, EMD, EML4, ENY2, EPB41, EPHB6, EPHX2, EPSTI1, ERAP2, ERCC4, ERN1, ERO1B, ERVK3-1, ESYT1, ETF1, ETV3, EVI2A, EVL, EZR, F8A3, FABP5, FAF1, FAM107B, FAM177A1, FAM217B, FAM219B, FAM241A, FAM53C, FAM76B, FBLN5, FBXL15, FBXL16, FBXL20, FBXO3, FBXO32, FBXO34, FBXW7, FCGRT, FCMR, FEM1B, FGD3, FHIT, FKBP4, FMC1, FNIP1, FNTA, FOSB, FOXN3, FOXO1, FRAT1, FRAT2, FRMD4B, FSAF1, FSCN3, FUBP3, FYB1, FYN, FYTTD1, G3BP2, GABARAPL1, GADD45A, GALNT2, GATA3, GCH1, GCHFR, GGA1, GGCX, GGNBP2, GIGYF1, GIMAP1, GIMAP1-GIMAP5, GIMAP2, GIMAP4, GIMAP5, GIMAP6, GIMAP7, GKAP1, GLCCI1, GLG1, GLIPR1, GLIPR2, GLS, GLT8D1, GLUD1, GLUL, GMEB1, GMPR2, GNA13, GNAI3, GNG2, GNG5, GNPAT, GNPTAB, GOLGB1, GOLT1B, GPALPP1, GPANK1, GPBP1, GPCPD1, GPR132, GPR155, GPR171, GPR183, GPR65, GPRIN3, GPX7, GRAP, GRK6, GRPEL1, GSDMD, GSK3B, GSPT1, GTF2B, GTF2H2, GYG1, GZMA, GZMK, H1-10, H1-2, H1-4, H2AC18, H2AC19, H2AC20, H2AC25, H2AJ, H2AX, H2AZ1, H2AZ2, HAUS3, HCST, HDAC7, HDDC3, HDGF, HDHD2, HDHD5, HECA, HELB, HELQ, HEMK1, HERC2, HERPUD1, HERPUD2, HEXIM1, HIF1A, HIPK1, HMCES, HMGB2, HNRNPA1L3, HNRNPA2B1, HNRNPAB, HNRNPDL, HNRNPH1, HNRNPU, HNRNPUL1, HOPX, HSP90B1, HSPA1B, HSPA4, HSPA5, HSPA8, HSPA9, HSPB1, HSPD1, HSPE1, HSPH1, ICAM3, ICOS, IDI1, IDS, IFI16, IFI27L2, IFITM2, IFNGR1, IFRD1, IFRD2, IFT25, IFT38, IGBP1, IKZF3, IL17RA, IL2RG, IL32, IL4R, IL6R, IL6ST, ING2, ING4, INO80E, INPP4B, INTS1, INTS6, IPO9, IQGAP1, IQGAP2, IREB2, IRF1, IRF2BP2, IRF2BPL, IRF7, IRF9, IRS2, ISCA1, ISCA2, ISG15, ISG20L2, ITGA4, ITGB1, ITGB7, ITM2A, ITM2C, ITPKB, IVNS1ABP, JAGN1, JAK3, JARID2, JMJD1C, JMJD6, JMY, JOSD1, JPT1, KANSL2, KAT8, KBTBD4, KDM6A, KDM6B, KIAA2013, KIN, KLF3, KLF6, KLF7, KLHDC3, KLHL36, KMT2E, KMT5A, KNOP1, KRI1, KTN1, L3MBTL2, LCP1, LDHA, LDLRAD4, LDLRAP1, LEF1, LENG8, LEPROTL1, LGALS3, LINS1, LITAF, LMNA, LMO4, LPAR2, LPGAT1, LPP, LRRC47, LRRC59, LRRFIP2, LRRN3, LSR, LUC7L, LUC7L2, LUC7L3, LUZP1, LYAR, LYRM1, LYRM2, LYRM7, LYRM9, LYSMD3, LYST, M6PR, MAF, MAGEF1, MAL, MALSU1, MALT1, MAML2, MAP1LC3B, MAP2K1, MAP2K3, MAP3K13, MAP3K2, MAP4, MAP4K2, MAP4K5, MAP7D3, MAPK1IP1L, MAPK3, MAPKAPK2, MAPRE1, MAT2A, MATK, MAVS, MCL1, MCM3, MDFIC, MECP2, MED16, MED23, MED29, METTL14, MFNG, MFSD8, MGAT2, MIA2, MID1IP1, MIDN, MIF, MIF4GD, MKKS, MKNK2, MLH3, MLXIP, MMAB, MNAT1, MORC2, MORF4L1, MORF4L2, MPI, MRI1, MRNIP, MRPL1, MRPL15, MRPL24, MRPL28, MRPL34, MRPS10, MRPS18A, MRPS18B, MRPS23, MRTO4, MT-ATP8, MT-ND6, MT1X, MTFP1, MTMR4, MTX3, MVB12A, MVP, MX1, MXD4, MXI1, MYADM, MYBL1, MYC, MYG1, MZF1, NAA50, NABP1, NAE1, NAF1, NAIP, NAMPT, NANS, NAPRT, NASP, NCBP2, NCBP2AS2, NCK2, NCKAP1L, NCOA2, NDRG1, NDUFA1, NDUFA3, NDUFA6, NDUFB1, NDUFC1, NDUFS2, NDUFV2, NECAP2, NEK7, NELL2, NEU1, NFAT5, NFATC1, NFATC3, NFE2L2, NFKB1, NFKB2, NHLRC3, NICOL1, NINJ1, NLRC5, NME6, NNT, NOL11, NOL12, NOL8, NOL9, NOM1, NOP53, NOP58, NOSIP, NOTCH2NLA, NPLOC4, NR1D2, NR3C1, NR4A2, NRBF2, NRDC, NSMCE3, NSUN5, NUBP2, NUCLEOLIN, NUDT16L1, NUDT3, NUDT4, NUDT4B, NUFIP2, NUMA1, NUP107, NUP210, NUP58, NXT1, OAT, OAZ1, OBI1, ODC1, OSTF1, OSTM1, OTULIN, OTULINL, OXA1L, OXLD1, P2RY10, PABPC1, PAF1, PAFAH1B1, PAIP1, PAK2, PARP10, PARP8, PARVG, PAXBP1, PBX4, PCED1B, PCMTD2, PCNA, PCSK1N, PCSK7, PDCD4, PDCL3, PDE4B, PDE4D, PDF, PDIA3, PDK1, PDXK, PDZD11, PELI1, PET100, PET117, PGK1, PGM2L1, PGRMC1, PHACTR4, PHB2, PHF19, PHTF2, PHYH, PIAS1, PIGBOS1, PIGC, PIK3IP1, PIK3R1, PIM3, PIP4K2A, PLCL2, PLEKHA1, PLEKHA2, PLEKHB1, PLEKHJ1, PLEKHO1, PLIN2, PLK3, PLPBP, PLSCR3, PMAIP1, PMM2, PNISR, PNKD, PNN, PNP, PNPLA8, PNRC1, POLE3, POLK, POLL, POLM, POLR1F, POLR2A, POLR2K, POLR2L, POU2F2, PPDPF, PPIA, PPM1A, PPM1M, PPP1CA, PPP1CB, PPP1R10, PPP1R15B, PPP1R35, PPP2CA, PPP2R5A, PPP3CA, PPP3R1, PPP4R2, PPP4R3A, PRDX1, PRKX, PRMT9, PRNP, PRPS1, PRR7, PRXL2C, PSENEN, PSMG4, PTCD3, PTGER4, PTGES3, PTGR3, PTP4A1, PTPN22, PTPN6, PTPN7, PTPRE, PUS1, PUS3, PWWP3A, PYM1, R3HDM2, RAB11FIP1, RAB21, RAB27A, RAB33B, RAB37, RAB5A, RAB5IF, RAB8B, RAB9A, RABGAP1L, RABGGTB, RAD9A, RALA, RALGAPA1, RANBP2, RANGAP1, RAP2B, RASGRP2, RASSF5, RBBP7, RBM12B, RBM15B, RBM22, RBM38, RBM39, RBM43, RBM6, RBM8A, RBMX, RBMX2, RBPJ, RC3H1, RCBTB2, RCHY1, RCSD1, RDX, REEP3, REEP5, REL, REPIN1, RFFL, RGCC, RGPD5, RGS2, RHEB, RHOA, RHOC, RHOG, RHOH, RIC3, RILPL2, RIOK1, RIPK2, RIT1, RLF, RMND5A, RNASEK, RNF11, RNF125, RNF138, RNF139, RNF145, RNF149, RNF166, RNF168, RNF19A, RNF214, RNF216, ROMO1, RORA, RPA3, RPL17, RPL17-C18orf32, RPL21, RPL22L1, RPL7, RPL9, RPP21, RPRD2, RPS26, RPS6KA5, RPUSD3, RRBP1, RRM1, RSAD1, RSF1, RSRC2, RSRP1, RUNX3, RWDD3, RYBP, S1PR4, SAMD3, SAMHD1, SAMSN1, SAP30, SAR1A, SARAF, SBDS, SC5D, SCML4, SCO1, SCO2, SCRN2, SDAD1, SDCBP, SEC14L1, SEC61B, SELENOK, SELENOS, SELL, SELPLG, SENP7, SERF2, SERINC1, SERPINB9, SERTAD1, SESN1, SFI1, SFMBT1, SFPQ, SGK1, SGSM3, SH2D1A, SH2D2A, SH3BP5, SH3GLB1, SH3YL1, SHOC2, SIAH2, SIK1, SIK3, SKI, SLAMF6, SLBP, SLC20A1, SLC25A1, SLC25A24, SLC25A42, SLC25A45, SLC25A5, SLC2A11, SLC2A3, SLC35E3, SLC35H1, SLC38A2, SLC3A2, SLC40A1, SLC4A7, SLC7A6OS, SLC8B1, SLCO3A1, SLFN5, SMAD7, SMARCA5, SMC4, SMCHD1, SMNDC1, SMURF2, SMYD4, SNAP47, SNAPC5, SNRK, SNRNP48, SNRPG, SNTB2, SNU13, SNX17, SOCS1, SOCS2, SOCS3, SOD1, SOD2, SORL1, SOS2, SPAG9, SPOCK2, SPON2, SPOUT1, SPPL2A, SPTY2D1, SQSTM1, SRA1, SRFBP1, SRP54, SRPRA, SRRT, SRSF1, SRSF2, SRSF3, SRSF5, SRSF7, SSBP1, SSRP1, ST3GAL5, ST6GAL1, ST8SIA4, STAG2, STAM, STARD7, STAT3, STAT4, STAT6, STAU1, STIP1, STK10, STK17A, STK17B, STK26, STMN1, STMN3, STOM, STRADB, STRAP, STRN, STRN3, SUB1, SUCLG2, SUCO, SUDS3, SUPT20H, SURF4, SVIL, SYAP1, SYNJ2, SYTL1, SYTL3, TAF1D, TAF9, TAGLN2, TAMALIN, TANK, TAPT1, TASOR, TBC1D1, TBC1D10C, TCEA3, TCF7, TCTA, TDP2, TECPR1, TEFM, TENT4B, TENT5C, TERF2IP, TESPA1, TFDP1, TGFB1, TGIF1, TGOLN2, THAP1, THAP11, THAP7, THEM4, THEM6, THRAP3, TIFA, TIMM9, TIPARP, TLCD4-RWDD3, TLE3, TLE4, TLE5, TMBIM1, TMBIM6, TMC6, TMC8, TMCO1, TMED5, TMEM101, TMEM107, TMEM168, TMEM170A, TMEM179B, TMEM203, TMEM204, TMEM209, TMEM245, TMEM258, TMEM42, TMEM50A, TMEM63A, TMEM70, TNFAIP3, TNFRSF18, TNFRSF1B, TNFRSF4, TNRC6C, TOB1, TOB2, TOMM5, TOP1, TOPORS, TP53BP2, TPD52, TPM3, TPM4, TRA2A, TRA2B, TRAF3, TRAF3IP3, TRAPPC10, TRAPPC12, TRAPPC2, TRAPPC2B, TRDMT1, TRIM14, TRIM22, TRIM28, TRIM39-RPP21, TRIM56, TRIM73, TRMT112, TRMT13, TRPV2, TSC22D2, TSC22D4, TSEN54, TSN, TSPAN14, TSPAN32, TSPYL2, TSPYL4, TTC14, TTC32, TTC39C, TTC9, TTN, TUBA1C, TUBA4A, TUBB4B, TULP4, TUT7, TXNDC17, TYMP, TYW5, UBALD2, UBAP2, UBE2A, UBE2B, UBE2D1, UBE2G1, UBE2J1, UBE2S, UBL4A, UBQLN2, UBXN2A, UCP2, UGP2, UPP1, UQCC3, UQCC4, UQCC5, UQCRC2, UQCRQ, URGCP-MRPS24, URM1, USP12, VDAC1, VMA22, VMP1, VPS25, VPS33A, VPS37B, VPS51, WASF2, WBP4, WDR45B, WDR46, WDR6, WDR73, WIPF1, WSB1, WTAP, XPA, XPO6, XTBD1, YAF2, YDJC, YIPF4, YLPM1, YME1L1, YPEL2, YPEL5, YWHAE, YWHAQ, YWHAZ, ZBTB1, ZBTB10, ZBTB37, ZC3HAV1, ZCCHC10, ZCCHC2, ZCCHC3, ZDHHC12, ZFAND2A, ZFAND3, ZFAND5, ZFP14, ZFP36, ZFP36L1, ZFP36L2, ZKSCAN1, ZMAT1, ZNF101, ZNF107, ZNF12, ZNF136, ZNF207, ZNF22, ZNF224, ZNF24, ZNF264, ZNF267, ZNF292, ZNF302, ZNF32, ZNF331, ZNF350, ZNF397, ZNF43, ZNF430, ZNF507, ZNF593, ZNF75A, ZNF766, ZNF791, ZNF831, ZNF880, ZNG1E, ZNRF2, ZPR1, ZRANB1, ZRANB2, ZSCAN18
Column: elife-92678-supp6.xlsx-CD4_T-cells-Unnamed_1; elife-92678-supp6.xlsx-CD4_T-cells-Unnamed_2
Caption: DCs from tumor periphery to PBMC-derived ones (Figure 3—figure supplement 1C and D and **Supplementary file 6**)  Differentially expressed genes per cell cluster in Periphery versus PBMC

Paper: PMC10735226 (part 1 of 5)
